Paper: PMC10512413
Source: Rummagene, which extracts columns of genes from supplementary tables. Genes are given as human symbols even where the study used another organism, and not in the table's order.

Column: Table1.DOCX-0-Gene
Caption: Click here for additional data file
Genes (13): CHD1, CUX1, DHCR7, DYNC2H1, FLNA, IGF1R, INTU, MAF, MEGF10, PRR12, SKIC3, TBX2, TWIST1
